Paper: PMC9067306
Gene lists read by software from the paper's tables and supplementary files (Rummagene). Names were converted to human gene symbols, whatever the organism studied; row order is not kept.

Column: fncel-16-878154.nxml--Protein
Caption: for 1 h. Secondary antibody concentrations, sections used and technical details are indicated in **Table 3**  Secondary antibodies used for immunostainingBMP2BMP4GFAPDATDyLight 594 Tomato LectinAQP4pSmad1/5/9NeuNMAP2
Genes (7): AQP4 BMP2 BMP4 GAPDH GFAP MAP2 SLC6A3

Column: fncel-16-878154.nxml--Primary_antibody
Genes (6): AQP4 BMP2 BMP4 GFAP MAP2 SLC6A3
